Paper: PMC10043291 (part 1 of 4)
Source: Rummagene, which extracts columns of genes from supplementary tables. Genes are given as human symbols even where the study used another organism, and not in the table's order.

Column: 41467_2023_37286_MOESM6_ESM.xlsx-ZT6_GO_BP_SD-HF_vs_HF-HFN-Unnamed_9
Caption: At ZT6, 724 hepatic transcripts were significantly DE between CD and HF mice, while 9**3**  Supplementary Data 3
Genes (6): VAV2 IQGAP1 SLC11A1 CSF1R MTOR TNFAIP3

Column: 41467_2023_37286_MOESM6_ESM.xlsx-ZT6_GO_BP_SD-HF_vs_HF-HFN-Unnamed_10
Caption: At ZT6, 724 hepatic transcripts were significantly DE between CD and HF mice, while 9**3**  Supplementary Data 3
Genes (9): VEGFA TNFAIP3 PTPN22 PRKD2 HCK SIRPA INPPL1 VAV2 SLC11A1

Column: 41467_2023_37286_MOESM6_ESM.xlsx-ZT6_GO_BP_SD-HF_vs_HF-HFN-Unnamed_11
Caption: At ZT6, 724 hepatic transcripts were significantly DE between CD and HF mice, while 9**3**  Supplementary Data 3
Genes (8): SIRPA TNFAIP3 CSF1R MTOR NOD1 AXL SCRIB SLC11A1

Column: 41467_2023_37286_MOESM6_ESM.xlsx-ZT6_GO_BP_SD-HF_vs_HF-HFN-Unnamed_12
Caption: At ZT6, 724 hepatic transcripts were significantly DE between CD and HF mice, while 9**3**  Supplementary Data 3
Genes (13): PTPN22 ACTN4 VEGFA CSF1R MTOR PRKD2 IQGAP1 AXL PIK3AP1 EIF2AK4 HCK CLEC7A SLC11A1

Column: 41467_2023_37286_MOESM6_ESM.xlsx-ZT6_GO_BP_SD-HF_vs_HF-HFN-Unnamed_13
Caption: At ZT6, 724 hepatic transcripts were significantly DE between CD and HF mice, while 9**3**  Supplementary Data 3
Genes (12): GNAI2 STK10 PPP2R1A SCRIB EIF2AK4 NOD1 IRF7 PTPN22 VEGFA SIRPA HCK INPP5B

Column: 41467_2023_37286_MOESM6_ESM.xlsx-ZT6_GO_BP_SD-HF_vs_HF-HFN-Unnamed_14
Caption: At ZT6, 724 hepatic transcripts were significantly DE between CD and HF mice, while 9**3**  Supplementary Data 3
Genes (15): PIK3AP1 SLC11A1 MVP DVL1 CLEC7A AXL CSF1R HCK ITGAL IQGAP1 GHSR HLA-DQB1 SIRPA PPP2R1A VAV2

Column: 41467_2023_37286_MOESM6_ESM.xlsx-ZT6_GO_BP_SD-HF_vs_HF-HFN-Unnamed_15
Caption: At ZT6, 724 hepatic transcripts were significantly DE between CD and HF mice, while 9**3**  Supplementary Data 3
Genes (15): CSF1R GHSR PSMD9 AXL VAV2 TNFAIP3 SIRPA PRKD2 ACTN4 ANXA3 IRF7 LILRA5 EIF2AK4 VEGFA HCK

Column: 41467_2023_37286_MOESM6_ESM.xlsx-ZT6_GO_BP_SD-HF_vs_HF-HFN-Unnamed_16
Caption: At ZT6, 724 hepatic transcripts were significantly DE between CD and HF mice, while 9**3**  Supplementary Data 3
Genes (14): GNAI2 NOD1 DGKZ VEGFA SLC11A1 LILRA5 SP100 CLEC7A HLA-DQB1 UNC93B1 ITGAL IRF7 AXL CSF1R

Column: 41467_2023_37286_MOESM6_ESM.xlsx-ZT6_GO_BP_SD-HF_vs_HF-HFN-Unnamed_17
Caption: At ZT6, 724 hepatic transcripts were significantly DE between CD and HF mice, while 9**3**  Supplementary Data 3
Genes (15): STK10 HCK PIK3AP1 HLA-DMB MBOAT7 EIF2AK4 LILRA5 ANXA3 INPP5B PTPN22 ITGAL PSMD9 IRF7 BIN2 LTBR

Column: 41467_2023_37286_MOESM6_ESM.xlsx-ZT6_GO_BP_SD-HF_vs_HF-HFN-Unnamed_18
Caption: At ZT6, 724 hepatic transcripts were significantly DE between CD and HF mice, while 9**3**  Supplementary Data 3
Genes (17): ANXA3 MERTK SLC11A1 PKM BRK1 VEGFA SDC3 PSMD9 LILRA5 HCK CLEC7A PRKD2 CD180 IQGAP1 MBOAT7 HLA-DQB1 STK10

Column: 41467_2023_37286_MOESM6_ESM.xlsx-ZT6_GO_BP_SD-HF_vs_HF-HFN-Unnamed_19
Caption: At ZT6, 724 hepatic transcripts were significantly DE between CD and HF mice, while 9**3**  Supplementary Data 3
Genes (17): CD180 IRF7 ARFGEF2 STK10 MYO10 VAV2 INPPL1 SLC11A1 PSMD9 CSF1R DYNC1LI1 MERTK ITGAL BRK1 SDC3 NOD1 HLA-DQA1

Column: 41467_2023_37286_MOESM6_ESM.xlsx-ZT6_GO_BP_SD-HF_vs_HF-HFN-Unnamed_20
Caption: At ZT6, 724 hepatic transcripts were significantly DE between CD and HF mice, while 9**3**  Supplementary Data 3
Genes (14): PRKD2 STK10 HLA-DQB1 MTOR PIK3AP1 MVP IQGAP1 NOD1 TTC7A HLA-DRB5 GAA IRF7 PSMD9 VAV2

Column: 41467_2023_37286_MOESM6_ESM.xlsx-ZT6_GO_BP_SD-HF_vs_HF-HFN-Unnamed_21
Caption: At ZT6, 724 hepatic transcripts were significantly DE between CD and HF mice, while 9**3**  Supplementary Data 3
Genes (17): IQGAP1 ACTN4 IMPA2 HLA-DMB MERTK MTOR PRKD2 CLEC7A HCK VEGFA UNC93B1 PIK3AP1 PTPN22 HLA-DQB1 NOD1 HLA-DQA1 ANXA3

Column: 41467_2023_37286_MOESM6_ESM.xlsx-ZT6_GO_BP_SD-HF_vs_HF-HFN-Unnamed_22
Caption: At ZT6, 724 hepatic transcripts were significantly DE between CD and HF mice, while 9**3**  Supplementary Data 3
Genes (14): BRK1 PIK3AP1 HLA-DRB5 MTOR TREML4 SCRIB VAV2 IRF7 CD180 PSMD9 GNAI2 LTBR HLA-DQA1 PI4KA

Column: 41467_2023_37286_MOESM6_ESM.xlsx-ZT6_GO_BP_SD-HF_vs_HF-HFN-Unnamed_23
Caption: At ZT6, 724 hepatic transcripts were significantly DE between CD and HF mice, while 9**3**  Supplementary Data 3
Genes (17): HLA-DRB5 INPP5B IRF7 SCRIB UNC93B1 EIF2AK4 HLA-DQA1 PTPN22 TREML4 BIN2 CSF1R ACTN4 HLA-DQB1 PRKD2 STK10 DGKZ PITPNM1

Column: 41467_2023_37286_MOESM6_ESM.xlsx-ZT6_GO_BP_SD-HF_vs_HF-HFN-Unnamed_24
Caption: At ZT6, 724 hepatic transcripts were significantly DE between CD and HF mice, while 9**3**  Supplementary Data 3
Genes (16): MAZ SCRIB SLC11A1 HLA-DQB1 MERTK YTHDF2 MZB1 ABHD4 UNC93B1 HLA-DRB5 GNAI2 MTOR PTPN22 HLA-DQA1 SP100 ITGAL

Column: 41467_2023_37286_MOESM6_ESM.xlsx-ZT6_GO_BP_SD-HF_vs_HF-HFN-Unnamed_25
Caption: At ZT6, 724 hepatic transcripts were significantly DE between CD and HF mice, while 9**3**  Supplementary Data 3
Genes (17): BRK1 TREML4 SP100 MVP CD180 IQGAP1 SLC11A1 PTPN22 DVL1 KANK2 PSMD9 HLA-DQA1 ITGAL HLA-DRB5 HLA-DMB SRD5A3 ANXA3

Column: 41467_2023_37286_MOESM6_ESM.xlsx-ZT6_GO_BP_SD-HF_vs_HF-HFN-Unnamed_26
Caption: At ZT6, 724 hepatic transcripts were significantly DE between CD and HF mice, while 9**3**  Supplementary Data 3
Genes (15): RPS6KA1 LTBR MZB1 UNC93B1 YTHDF2 PSMD9 CLEC7A CSF1R EIF2AK4 FABP2 ARFGEF2 HLA-DRB5 IQGAP1 NOD1 RAB43

Column: 41467_2023_37286_MOESM6_ESM.xlsx-ZT6_GO_BP_SD-HF_vs_HF-HFN-Unnamed_27
Caption: At ZT6, 724 hepatic transcripts were significantly DE between CD and HF mice, while 9**3**  Supplementary Data 3
Genes (14): P2RY4 STK10 GBP4 CSF1R PPP2R1A HLA-DMB TREML4 BIN2 UNC93B1 PIK3AP1 LILRA5 ALG13 PRKD2 ACTN4

Column: 41467_2023_37286_MOESM6_ESM.xlsx-ZT6_GO_BP_SD-HF_vs_HF-HFN-Unnamed_28
Caption: At ZT6, 724 hepatic transcripts were significantly DE between CD and HF mice, while 9**3**  Supplementary Data 3
Genes (13): PPP2R1A GNAI2 EXOC6B IRF7 AGO1 TREML4 GHSR RDH13 MYO10 MERTK YTHDF2 IFNAR1 PKM

Column: 41467_2023_37286_MOESM6_ESM.xlsx-ZT6_GO_BP_SD-HF_vs_HF-HFN-Unnamed_29
Caption: At ZT6, 724 hepatic transcripts were significantly DE between CD and HF mice, while 9**3**  Supplementary Data 3
Genes (13): EIF2AK4 DYNC1LI1 LILRA5 AXL INPPL1 DVL1 SIRPA SCRIB PPP2R1A DECR2 HLA-DQB1 VEGFA BIN2

Column: 41467_2023_37286_MOESM6_ESM.xlsx-ZT6_GO_BP_SD-HF_vs_HF-HFN-Unnamed_30
Caption: At ZT6, 724 hepatic transcripts were significantly DE between CD and HF mice, while 9**3**  Supplementary Data 3
Genes (13): CYP2C9 GNAI2 LRRC32 ACTN4 HLA-DQA1 HLA-DMB ITGAL LTBR GAA AXL CD180 YTHDF2 INPP5B

Column: 41467_2023_37286_MOESM6_ESM.xlsx-ZT6_GO_BP_SD-HF_vs_HF-HFN-Unnamed_31
Caption: At ZT6, 724 hepatic transcripts were significantly DE between CD and HF mice, while 9**3**  Supplementary Data 3
Genes (14): AXIN1 HLA-DRB5 MVP BRK1 MYO10 PLD4 YTHDF2 ARFGEF2 CSF1R LILRA5 TNFAIP3 MAZ NRP2 RAB43

Column: 41467_2023_37286_MOESM6_ESM.xlsx-ZT6_GO_BP_SD-HF_vs_HF-HFN-Unnamed_32
Caption: At ZT6, 724 hepatic transcripts were significantly DE between CD and HF mice, while 9**3**  Supplementary Data 3
Genes (15): SLC11A1 NRBF2 PKM UNC93B1 AXIN1 MZB1 LAPTM5 PRR5 ANXA3 MVP GBP4 KANK2 CD300LD GHSR MYO10

Column: 41467_2023_37286_MOESM6_ESM.xlsx-ZT6_GO_BP_SD-HF_vs_HF-HFN-Unnamed_33
Caption: At ZT6, 724 hepatic transcripts were significantly DE between CD and HF mice, while 9**3**  Supplementary Data 3
Genes (11): TREML4 ATXN1L IFNAR1 PRR5 SIRPA DHX33 PKM DYNC1LI1 ASPG DGKZ SP100

Column: 41467_2023_37286_MOESM6_ESM.xlsx-ZT6_GO_BP_SD-HF_vs_HF-HFN-Unnamed_34
Caption: At ZT6, 724 hepatic transcripts were significantly DE between CD and HF mice, while 9**3**  Supplementary Data 3
Genes (11): DYNC1LI1 AXL MBOAT7 ANXA3 GAA RAB43 CD180 HEG1 YTHDF2 RGL1 DHX33

Column: 41467_2023_37286_MOESM6_ESM.xlsx-ZT6_GO_BP_SD-HF_vs_HF-HFN-Unnamed_35
Caption: At ZT6, 724 hepatic transcripts were significantly DE between CD and HF mice, while 9**3**  Supplementary Data 3
Genes (10): NOD1 GBP4 EIF2AK4 GAA TXNRD1 MAZ RPS6KA1 SDC3 STK40 RAB43

Column: 41467_2023_37286_MOESM6_ESM.xlsx-ZT6_GO_BP_SD-HF_vs_HF-HFN-Unnamed_36
Caption: At ZT6, 724 hepatic transcripts were significantly DE between CD and HF mice, while 9**3**  Supplementary Data 3
Genes (8): LRRC32 AGO1 GBP4 NRP2 P2RY4 HCK CDK2 IFNAR1

Column: 41467_2023_37286_MOESM6_ESM.xlsx-ZT6_GO_BP_SD-HF_vs_HF-HFN-Unnamed_37
Caption: At ZT6, 724 hepatic transcripts were significantly DE between CD and HF mice, while 9**3**  Supplementary Data 3
Genes (7): EXOC6B PSMD9 AGO1 DVL1 SSH1 IFNAR1 SIPA1L1

Column: 41467_2023_37286_MOESM6_ESM.xlsx-ZT6_GO_BP_SD-HF_vs_HF-HFN-Unnamed_38
Caption: At ZT6, 724 hepatic transcripts were significantly DE between CD and HF mice, while 9**3**  Supplementary Data 3
Genes (7): ARHGAP21 HLA-DMB SIGLEC1 LTBR FOXO4 FRMD4A CDC42BPG

Column: 41467_2023_37286_MOESM6_ESM.xlsx-ZT6_GO_BP_SD-HF_vs_HF-HFN-Unnamed_39
Caption: At ZT6, 724 hepatic transcripts were significantly DE between CD and HF mice, while 9**3**  Supplementary Data 3
Genes (6): FASTK SLC6A9 RALGAPB VEGFA LHX6 MYO10

Column: 41467_2023_37286_MOESM6_ESM.xlsx-ZT6_Pathways_SD-HF_vs_HF-HFN-Unnamed_8
Caption: At ZT6, 724 hepatic transcripts were significantly DE between CD and HF mice, while 9**3**  Supplementary Data 3
Genes (8): INPPL1 VAV2 HLA-DRB5 PPP2R1A PRKCD ITGAL MTOR IQGAP1

Column: 41467_2023_37286_MOESM6_ESM.xlsx-ZT6_Pathways_SD-HF_vs_HF-HFN-Unnamed_9
Caption: At ZT6, 724 hepatic transcripts were significantly DE between CD and HF mice, while 9**3**  Supplementary Data 3
Genes (12): HLA-DRB5 PRKCD SDC3 HLA-DQA1 VAV2 VEGFA TXNRD1 PRR5 PSMD9 MTOR PPP2R1A BRK1

Column: 41467_2023_37286_MOESM6_ESM.xlsx-ZT6_Pathways_SD-HF_vs_HF-HFN-Unnamed_10
Caption: At ZT6, 724 hepatic transcripts were significantly DE between CD and HF mice, while 9**3**  Supplementary Data 3
Genes (12): HLA-DQB1 HLA-DQA1 IQGAP1 BRK1 SRD5A3 HLA-DRB5 BIN2 PRR5 GNB2 PPP2R1A DYNC1LI1 VAV2

Column: 41467_2023_37286_MOESM6_ESM.xlsx-ZT6_Pathways_SD-HF_vs_HF-HFN-Unnamed_11
Caption: At ZT6, 724 hepatic transcripts were significantly DE between CD and HF mice, while 9**3**  Supplementary Data 3
Genes (15): HLA-DQA1 VAV2 ITGAL HCK IQGAP1 PRKCD HLA-DMB MTOR PLD4 PSMD9 PPP2R1A GNAI2 ACTN4 BRK1 HLA-DQB1

Column: 41467_2023_37286_MOESM6_ESM.xlsx-ZT6_Pathways_SD-HF_vs_HF-HFN-Unnamed_12
Caption: At ZT6, 724 hepatic transcripts were significantly DE between CD and HF mice, while 9**3**  Supplementary Data 3
Genes (15): VEGFA SIRPA HLA-DMB HLA-DQB1 MTOR VAV2 HLA-DRB5 BRK1 HCK PSMD9 PRKCD PI4KA IRF7 LTBR PRR5

Column: 41467_2023_37286_MOESM6_ESM.xlsx-ZT6_Pathways_SD-HF_vs_HF-HFN-Unnamed_13
Caption: At ZT6, 724 hepatic transcripts were significantly DE between CD and HF mice, while 9**3**  Supplementary Data 3
Genes (12): ITGAL PRR5 ESRRA MYO10 SP100 IQGAP1 BRK1 PIK3AP1 HLA-DQA1 VEGFA DYNC1LI1 HLA-DMB

Column: 41467_2023_37286_MOESM6_ESM.xlsx-ZT6_Pathways_SD-HF_vs_HF-HFN-Unnamed_14
Caption: At ZT6, 724 hepatic transcripts were significantly DE between CD and HF mice, while 9**3**  Supplementary Data 3
Genes (13): HLA-DQB1 ACTN4 NRP2 SDC3 GAA DVL1 MED20 VEGFA SIGLEC1 ITGAL GBP4 HCK BIN2

Column: 41467_2023_37286_MOESM6_ESM.xlsx-ZT6_Pathways_SD-HF_vs_HF-HFN-Unnamed_15
Caption: At ZT6, 724 hepatic transcripts were significantly DE between CD and HF mice, while 9**3**  Supplementary Data 3
Genes (12): IQGAP1 PKM AXL MBOAT7 TAAR5 NHERF2 RPS6KA1 BIN2 FOXO4 IFNAR1 HLA-DRB5 GNB2

Column: 41467_2023_37286_MOESM6_ESM.xlsx-ZT6_Pathways_SD-HF_vs_HF-HFN-Unnamed_16
Caption: At ZT6, 724 hepatic transcripts were significantly DE between CD and HF mice, while 9**3**  Supplementary Data 3
Genes (9): AXIN1 MYO10 SLC11A1 ENTPD1 NRP2 HCK HLA-DQA1 GNAI2 ABHD4

Column: 41467_2023_37286_MOESM6_ESM.xlsx-ZT6_Pathways_SD-HF_vs_HF-HFN-Unnamed_17
Caption: At ZT6, 724 hepatic transcripts were significantly DE between CD and HF mice, while 9**3**  Supplementary Data 3
Genes (8): AXL STK10 CLCN6 GAA HLA-DQB1 PITPNM1 IRF7 SIRPA

Column: 41467_2023_37286_MOESM6_ESM.xlsx-ZT6_Pathways_SD-HF_vs_HF-HFN-Unnamed_18
Caption: At ZT6, 724 hepatic transcripts were significantly DE between CD and HF mice, while 9**3**  Supplementary Data 3
Genes (7): CDK2 RPS6KA1 HLA-DMB MVP SH3GL1 RGL1 UNC93B1

Column: 41467_2023_37286_MOESM6_ESM.xlsx-ZT6_Pathways_SD-HF_vs_HF-HFN-Unnamed_19
Caption: At ZT6, 724 hepatic transcripts were significantly DE between CD and HF mice, while 9**3**  Supplementary Data 3
Genes (6): SIGLEC1 DECR2 DGKZ NOD1 ITGAL MTOR

Column: 41467_2023_37286_MOESM6_ESM.xlsx-ZT6_Pathways_SD-HF_vs_HF-HFN-Unnamed_20
Caption: At ZT6, 724 hepatic transcripts were significantly DE between CD and HF mice, while 9**3**  Supplementary Data 3
Genes (6): SP100 PTPN22 CYP2C9 PRR5 PRKCD SLC7A8

Column: 41467_2023_37286_MOESM6_ESM.xlsx-ZT6_Pathways_SD-HF_vs_HF-HFN-Unnamed_21
Caption: At ZT6, 724 hepatic transcripts were significantly DE between CD and HF mice, while 9**3**  Supplementary Data 3
Genes (6): CD300LD PIK3AP1 PRKD2 GBP4 IRF7 MERTK

Column: 41467_2023_37286_MOESM6_ESM.xlsx-ZT6_Pathways_SD-HF_vs_HF-HFN-Unnamed_22
Caption: At ZT6, 724 hepatic transcripts were significantly DE between CD and HF mice, while 9**3**  Supplementary Data 3
Genes (5): RPS6KA1 INPPL1 TXNRD1 TREML4 FABP2

Column: 41467_2023_37286_MOESM6_ESM.xlsx-ZT18_GO_BP_SD-HF_vs_HF-HFN-Unnamed_8
Caption: At ZT6, 724 hepatic transcripts were significantly DE between CD and HF mice, while 9**3**  Supplementary Data 3
Genes (6): ID2 MECP2 JUN ESR1 NFKBIA KIT

Column: 41467_2023_37286_MOESM6_ESM.xlsx-ZT18_GO_BP_SD-HF_vs_HF-HFN-Unnamed_9
Caption: At ZT6, 724 hepatic transcripts were significantly DE between CD and HF mice, while 9**3**  Supplementary Data 3
Genes (7): MECP2 FABP5 KIT ESR1 ID2 TAF1 ABHD5

Column: 41467_2023_37286_MOESM6_ESM.xlsx-ZT18_GO_BP_SD-HF_vs_HF-HFN-Unnamed_10
Caption: At ZT6, 724 hepatic transcripts were significantly DE between CD and HF mice, while 9**3**  Supplementary Data 3
Genes (11): DHX36 CYP2R1 HILPDA MECP2 HOXA5 CHKA ABHD5 TAF1 FABP5 KIT ESR1

Column: 41467_2023_37286_MOESM6_ESM.xlsx-ZT18_GO_BP_SD-HF_vs_HF-HFN-Unnamed_11
Caption: At ZT6, 724 hepatic transcripts were significantly DE between CD and HF mice, while 9**3**  Supplementary Data 3
Genes (13): ID2 CHKA KIT NFKBIA ANG TIPARP ESR1 DHX36 PLIN2 CEPT1 ABHD5 MECP2 PSMD14

Column: 41467_2023_37286_MOESM6_ESM.xlsx-ZT18_GO_BP_SD-HF_vs_HF-HFN-Unnamed_12
Caption: At ZT6, 724 hepatic transcripts were significantly DE between CD and HF mice, while 9**3**  Supplementary Data 3
Genes (10): ID2 SLC22A4 ABHD5 HSD17B12 CHKA ANG FABP5 JUN CEPT1 TAF1

Column: 41467_2023_37286_MOESM6_ESM.xlsx-ZT18_GO_BP_SD-HF_vs_HF-HFN-Unnamed_13
Caption: At ZT6, 724 hepatic transcripts were significantly DE between CD and HF mice, while 9**3**  Supplementary Data 3
Genes (11): CEPT1 CYP2J2 ID2 TMEM150A GTF2F2 CIB1 HDC DHX36 RDH11 ABHD5 NFKBIA

Column: 41467_2023_37286_MOESM6_ESM.xlsx-ZT18_GO_BP_SD-HF_vs_HF-HFN-Unnamed_14
Caption: At ZT6, 724 hepatic transcripts were significantly DE between CD and HF mice, while 9**3**  Supplementary Data 3
Genes (10): SLC22A4 FOXA2 HYCC2 TMEM150A HSD17B12 CYP2R1 JUN DEGS2 ACSM1 ANG

Column: 41467_2023_37286_MOESM6_ESM.xlsx-ZT18_GO_BP_SD-HF_vs_HF-HFN-Unnamed_15
Caption: At ZT6, 724 hepatic transcripts were significantly DE between CD and HF mice, while 9**3**  Supplementary Data 3
Genes (8): CYP2J2 TAF1 NMT2 MKKS TMEM150A ECHDC1 HYCC2 CIB1

Column: 41467_2023_37286_MOESM6_ESM.xlsx-ZT18_GO_BP_SD-HF_vs_HF-HFN-Unnamed_16
Caption: At ZT6, 724 hepatic transcripts were significantly DE between CD and HF mice, while 9**3**  Supplementary Data 3
Genes (6): TIPARP HYCC2 DHX36 ACSM1 CHKA RWDD1

Column: 41467_2023_37286_MOESM6_ESM.xlsx-ZT18_GO_BP_SD-HF_vs_HF-HFN-Unnamed_19
Caption: At ZT6, 724 hepatic transcripts were significantly DE between CD and HF mice, while 9**3**  Supplementary Data 3
Genes (5): CYP2R1 ANG ABCG2 NMT2 HECA

Column: 41467_2023_37286_MOESM6_ESM.xlsx-ZT18_Pathways_SD-HF_vs_HF-HFN-Unnamed_8
Caption: At ZT6, 724 hepatic transcripts were significantly DE between CD and HF mice, while 9**3**  Supplementary Data 3
Genes (5): FABP5 NFKBIA PSMD14 ID2 JUN

Column: 41467_2023_37286_MOESM6_ESM.xlsx-ZT18_Pathways_SD-HF_vs_HF-HFN-Unnamed_9
Caption: At ZT6, 724 hepatic transcripts were significantly DE between CD and HF mice, while 9**3**  Supplementary Data 3
Genes (8): CYP2J2 ESR1 IGFBP4 TAF1 ID2 IER3 CHKA PLIN2

Column: 41467_2023_37286_MOESM6_ESM.xlsx-ZT18_Pathways_SD-HF_vs_HF-HFN-Unnamed_10
Caption: At ZT6, 724 hepatic transcripts were significantly DE between CD and HF mice, while 9**3**  Supplementary Data 3
Genes (11): CYP2R1 CYP2J2 PSMD14 TIPARP FOXA2 PLIN2 GTF2F2 NFKBIA DNAJB1 IGFBP4 JUN

Column: 41467_2023_37286_MOESM6_ESM.xlsx-ZT18_Pathways_SD-HF_vs_HF-HFN-Unnamed_11
Caption: At ZT6, 724 hepatic transcripts were significantly DE between CD and HF mice, while 9**3**  Supplementary Data 3
Genes (10): ESR1 TIPARP HSPB8 ABCG2 CBX4 TARS1 NFKBIA KIT NMT2 CYP2R1

Column: 41467_2023_37286_MOESM6_ESM.xlsx-ZT18_Pathways_SD-HF_vs_HF-HFN-Unnamed_12
Caption: At ZT6, 724 hepatic transcripts were significantly DE between CD and HF mice, while 9**3**  Supplementary Data 3
Genes (11): P4HA1 TAF1 SELENOW CHMP5 KCNK5 ID2 CBX4 RABGGTB CHKA PSMD14 ACSM1

Column: 41467_2023_37286_MOESM6_ESM.xlsx-ZT18_Pathways_SD-HF_vs_HF-HFN-Unnamed_13
Caption: At ZT6, 724 hepatic transcripts were significantly DE between CD and HF mice, while 9**3**  Supplementary Data 3
Genes (7): HSPA4L CEPT1 DERL2 SLC46A3 GTF2F2 KIT IER3

Column: 41467_2023_37286_MOESM5_ESM.xlsx-GOBP_Overlap_Fch_1_25-Unnamed_12
Caption: differentially expressed (DE) between day and night in all groups (Fig. 3a, Supplementary Data **2**)  Supplementary Data 2
Genes (5): SLC45A3 BMAL1 CRY1 CIART NR1D2

Column: 41467_2023_37286_MOESM5_ESM.xlsx-GOBP_Overlap_Fch_1_25-Unnamed_13
Caption: differentially expressed (DE) between day and night in all groups (Fig. 3a, Supplementary Data **2**)  Supplementary Data 2
Genes (6): MTMR4 TARDBP MAP2K6 PPARD NR1D2 CRY1

Column: 41467_2023_37286_MOESM5_ESM.xlsx-GOBP_Overlap_Fch_1_25-Unnamed_14
Caption: differentially expressed (DE) between day and night in all groups (Fig. 3a, Supplementary Data **2**)  Supplementary Data 2
Genes (5): CIART GDE1 FKBP4 TARDBP PPARD

Column: 41467_2023_37286_MOESM5_ESM.xlsx-GOBP_Overlap_Fch_1_25-Unnamed_15
Caption: differentially expressed (DE) between day and night in all groups (Fig. 3a, Supplementary Data **2**)  Supplementary Data 2
Genes (6): ACSM5 FKBP4 DDIT4 CIART CHKA NFIL3

Column: 41467_2023_37286_MOESM5_ESM.xlsx-GOBP_CDonly_Fch_1_25-Unnamed_8
Caption: differentially expressed (DE) between day and night in all groups (Fig. 3a, Supplementary Data **2**)  Supplementary Data 2
Genes (6): USP8 PDE4B PPARGC1A RPS27 MAPK14 AGXT

Column: 41467_2023_37286_MOESM5_ESM.xlsx-GOBP_CDonly_Fch_1_25-Unnamed_9
Caption: differentially expressed (DE) between day and night in all groups (Fig. 3a, Supplementary Data **2**)  Supplementary Data 2
Genes (12): SEL1L HMGB1 AGXT PPARGC1A PDK4 SDC1 USP8 NOP53 RNF4 MLYCD PFKFB1 MAPK14

Column: 41467_2023_37286_MOESM5_ESM.xlsx-GOBP_CDonly_Fch_1_25-Unnamed_10
Caption: differentially expressed (DE) between day and night in all groups (Fig. 3a, Supplementary Data **2**)  Supplementary Data 2
Genes (14): FDX1 CTSV DLG1 DERL1 MAPK14 ARIH2 PDE4B RNF14 PPARGC1A NUDT7 RPS27 PDK4 NOP53 USP8

Column: 41467_2023_37286_MOESM5_ESM.xlsx-GOBP_CDonly_Fch_1_25-Unnamed_11
Caption: differentially expressed (DE) between day and night in all groups (Fig. 3a, Supplementary Data **2**)  Supplementary Data 2
Genes (14): PURA VPS36 PPARGC1A MAPK9 USP8 PDK4 RNF6 MAPK14 OPA1 IFI27 NUDT7 CTSV MTRR RHBDD1

Column: 41467_2023_37286_MOESM5_ESM.xlsx-GOBP_CDonly_Fch_1_25-Unnamed_12
Caption: differentially expressed (DE) between day and night in all groups (Fig. 3a, Supplementary Data **2**)  Supplementary Data 2
Genes (16): NOP53 MLYCD DNMT3B NUDT7 SDC1 UBE2B ABHD17C HMGB1 NUP133 CTSV UBXN8 MPST MAPK9 PDK4 DHFR ZDHHC20

Column: 41467_2023_37286_MOESM5_ESM.xlsx-GOBP_CDonly_Fch_1_25-Unnamed_13
Caption: differentially expressed (DE) between day and night in all groups (Fig. 3a, Supplementary Data **2**)  Supplementary Data 2
Genes (16): ABHD17C NOP53 SDC1 PRKCA MAPK14 PFKFB1 FDX1 NUP133 RNF4 SEL1L DCXR ASNS NUP50 HMGB1 TBL1X IFI27

Column: 41467_2023_37286_MOESM5_ESM.xlsx-GOBP_CDonly_Fch_1_25-Unnamed_14
Caption: differentially expressed (DE) between day and night in all groups (Fig. 3a, Supplementary Data **2**)  Supplementary Data 2
Genes (17): EHHADH PRKCA RAB3GAP1 CD2AP UBE2B SLC25A13 FGFR2 IFI16 NUDT7 RPS27 DERL1 MLYCD DNMT3B PFKFB1 AGXT NUP50 RNF14

Column: 41467_2023_37286_MOESM5_ESM.xlsx-GOBP_CDonly_Fch_1_25-Unnamed_15
Caption: differentially expressed (DE) between day and night in all groups (Fig. 3a, Supplementary Data **2**)  Supplementary Data 2
Genes (16): DLG1 PDCD4 RNF6 AGXT NUDT7 GPD2 RHBDD1 HMGB1 EHHADH MLYCD ARIH2 TBL1X NUP133 STOML2 PPP3CA SEL1L

Column: 41467_2023_37286_MOESM5_ESM.xlsx-GOBP_CDonly_Fch_1_25-Unnamed_16
Caption: differentially expressed (DE) between day and night in all groups (Fig. 3a, Supplementary Data **2**)  Supplementary Data 2
Genes (17): RPS27 VPS36 SEL1L CASP7 RBKS NUP50 OPA1 DERL1 CSRP3 PRKCA PPARGC1A MAPK14 ARIH2 PPP3CA UBXN8 ITIH5 NUDT7

Column: 41467_2023_37286_MOESM5_ESM.xlsx-GOBP_CDonly_Fch_1_25-Unnamed_17
Caption: differentially expressed (DE) between day and night in all groups (Fig. 3a, Supplementary Data **2**)  Supplementary Data 2
Genes (20): PPARGC1A KLF10 DLG1 PURA NUP133 RPS27 FECH STOML2 RHBDD1 MANBA MAPK9 PDK4 CSRP3 NOP53 ERBIN EHHADH VPS36 FDX1 SDC1 PFKFB1

Column: 41467_2023_37286_MOESM5_ESM.xlsx-GOBP_CDonly_Fch_1_25-Unnamed_18
Caption: differentially expressed (DE) between day and night in all groups (Fig. 3a, Supplementary Data **2**)  Supplementary Data 2
Genes (18): ERBIN PDK4 ARIH2 MALT1 NUP50 DNMT3B PPARGC1A IFI27 NR0B2 ZDHHC20 PURA DHFR PDE4B DERL1 CTBS CD2AP USP8 PPP3CA

Column: 41467_2023_37286_MOESM5_ESM.xlsx-GOBP_CDonly_Fch_1_25-Unnamed_19
Caption: differentially expressed (DE) between day and night in all groups (Fig. 3a, Supplementary Data **2**)  Supplementary Data 2
Genes (18): ASNS SEL1L URI1 EHHADH VPS36 HGSNAT ARIH2 PDK4 FGFR2 USP8 ZFAND1 MALT1 MTRR UBXN8 TIMM17A STYX ZDHHC20 PFKFB1

Column: 41467_2023_37286_MOESM5_ESM.xlsx-GOBP_CDonly_Fch_1_25-Unnamed_20
Caption: differentially expressed (DE) between day and night in all groups (Fig. 3a, Supplementary Data **2**)  Supplementary Data 2
Genes (17): ARIH2 PDCD4 MTRR PPP3CA VPS36 EHHADH SDC1 DHFR CTSV IMMP1L PPARGC1A NUP133 MAPK9 NOP53 ERBIN NNMT DERL1

Column: 41467_2023_37286_MOESM5_ESM.xlsx-GOBP_CDonly_Fch_1_25-Unnamed_21
Caption: differentially expressed (DE) between day and night in all groups (Fig. 3a, Supplementary Data **2**)  Supplementary Data 2
Genes (18): PPP3CA VPS36 KLF10 ASNS PITRM1 CTSV KLF9 RHBDD1 TIMM17A MTRR NUP50 MAPK9 FDX1 SLC35D2 PLOD1 IFI27 CNOT7 PDK4

Column: 41467_2023_37286_MOESM5_ESM.xlsx-GOBP_CDonly_Fch_1_25-Unnamed_22
Caption: differentially expressed (DE) between day and night in all groups (Fig. 3a, Supplementary Data **2**)  Supplementary Data 2
Genes (19): SLC35D2 IMMP1L IFI27 RNF4 PPP3CA UBE2B CD2AP MTM1 ARIH2 MRC1 NNMT DHFR NR0B2 DEGS1 CYFIP1 BAG4 TIMM17A ST6GAL1 DNMT3B

Column: 41467_2023_37286_MOESM5_ESM.xlsx-GOBP_CDonly_Fch_1_25-Unnamed_23
Caption: differentially expressed (DE) between day and night in all groups (Fig. 3a, Supplementary Data **2**)  Supplementary Data 2
Genes (18): MTRR STYX TIMM17A HMGB1 TBL1X ASNS PITRM1 ETFBKMT USP8 ST6GAL1 URI1 PEX19 QARS1 IMMP1L MAPK9 HNRNPL VPS36 RNF14

Column: 41467_2023_37286_MOESM5_ESM.xlsx-GOBP_CDonly_Fch_1_25-Unnamed_24
Caption: differentially expressed (DE) between day and night in all groups (Fig. 3a, Supplementary Data **2**)  Supplementary Data 2
Genes (18): MTM1 PRKCA PLOD1 NOP53 IMMP1L PEX3 BAG4 ITIH5 CYFIP1 PITRM1 OPA1 RNF6 CTSV SLC35D2 CNOT7 DHFR PDE4B QARS1

Column: 41467_2023_37286_MOESM5_ESM.xlsx-GOBP_CDonly_Fch_1_25-Unnamed_25
Caption: differentially expressed (DE) between day and night in all groups (Fig. 3a, Supplementary Data **2**)  Supplementary Data 2
Genes (19): MAPK9 NXT2 MTM1 NUB1 PLOD1 CYP2U1 ST6GAL1 FECH PEX19 DEGS1 DERL1 PPP3CA OPA1 PFKFB1 HNRNPL BAG4 PITRM1 CD2AP DCXR

Column: 41467_2023_37286_MOESM5_ESM.xlsx-GOBP_CDonly_Fch_1_25-Unnamed_26
Caption: differentially expressed (DE) between day and night in all groups (Fig. 3a, Supplementary Data **2**)  Supplementary Data 2
Genes (20): BAG4 FECH APIP PEX19 ABHD17C IFI27 SULT1C2 HMGB1 CNOT7 PTTG1 PDE4B QARS1 TMLHE NR0B2 DEGS1 SDC1 UBXN8 CSRP3 RHBDD1 PEX3

Column: 41467_2023_37286_MOESM5_ESM.xlsx-GOBP_CDonly_Fch_1_25-Unnamed_27
Caption: differentially expressed (DE) between day and night in all groups (Fig. 3a, Supplementary Data **2**)  Supplementary Data 2
Genes (20): SEPHS1 FDX1 CYFIP1 STYX UBXN8 APIP PLOD1 MALT1 AMN1 PEX3 SRD5A2 PRKCA OPA1 PURA UGCG NXT2 RAB3GAP1 RNF4 DLG1 PEX19

Column: 41467_2023_37286_MOESM5_ESM.xlsx-GOBP_CDonly_Fch_1_25-Unnamed_28
Caption: differentially expressed (DE) between day and night in all groups (Fig. 3a, Supplementary Data **2**)  Supplementary Data 2
Genes (20): SEL1L PEX3 SEPHS1 OPA1 DNMT3B RNF14 STOML2 FECH ALDH1B1 NXT2 UBXN8 DLG1 FGFR2 NAGS MTM1 DIS3L2 ARIH2 HNRNPK DEGS1 PFKFB1

Column: 41467_2023_37286_MOESM5_ESM.xlsx-GOBP_CDonly_Fch_1_25-Unnamed_29
Caption: differentially expressed (DE) between day and night in all groups (Fig. 3a, Supplementary Data **2**)  Supplementary Data 2
Genes (17): RNF6 PDCD4 RAD50 KLF9 HSD17B13 APIP KLF10 SEL1L PDE4B DCTN2 NXT2 GSTM4 RNF4 NAGS SLC25A13 DERL1 VPS36

Column: 41467_2023_37286_MOESM5_ESM.xlsx-GOBP_CDonly_Fch_1_25-Unnamed_30
Caption: differentially expressed (DE) between day and night in all groups (Fig. 3a, Supplementary Data **2**)  Supplementary Data 2
Genes (17): SEPHS1 FDX1 NOP53 MPST ATXN1 CD2AP RNF14 ATP6V1B2 DERL1 KLF9 MANBA GSTM4 CSRP3 SEL1L TSTD1 RHBDD1 PANK1

Column: 41467_2023_37286_MOESM5_ESM.xlsx-GOBP_CDonly_Fch_1_25-Unnamed_31
Caption: differentially expressed (DE) between day and night in all groups (Fig. 3a, Supplementary Data **2**)  Supplementary Data 2
Genes (17): NR0B2 ITIH5 RNF6 JMJD1C UBE2B IFI27 CYFIP1 DERL1 ATP6V1E1 PRPS2 MRC1 STYX SLC25A13 IFI16 CD2AP NAGS RHBDD1
